Paper: PMC10238038
Gene lists read by software from the paper's tables and supplementary files (Rummagene). Names were converted to human gene symbols, whatever the organism studied; row order is not kept.

Column: medi-102-e33729.nxml--Targets
Caption: and the independent target protein nodes were hidden. A PPI network with 330 nodes, 678**2**  Target proteins with potentially critical roles in YTG treatment of IPFSTAT3SRCMAPK3MAPK1RELAPTPN11JUNMAPK14STAT1EGFR
Genes (10): EGFR, JUN, MAPK1, MAPK14, MAPK3, PTPN11, RELA, SRC, STAT1, STAT3
